Paper: PMC7941712 (part 2 of 2)
Source: Rummagene, which extracts columns of genes from supplementary tables. Genes are given as human symbols even where the study used another organism, and not in the table's order.

Column: 40478_2021_1135_MOESM12_ESM.xlsx-Table_S4E_DEG_ST-EPN-YAP1-Unnamed_6
Caption: stem cells, VEGF signaling, and Regulation of PTEN gene transcription (Fig. 6a; Additional file **12**)  Additional file12
Genes (1252): DRD1 SLC51B PSMD5 IGSF11 MED12L ANOS1 DNAAF6 FAM151A LIPG PLPPR3 IGSF5 PPP1R3F COL27A1 F5 C8orf34 ADIRF CFAP96 MS4A2 B3GNT2 TEKT2 AK9 C22orf15 NAV2 CDKL5 LGR6 PARD6B SLC1A1 HCN1 CCDC190 SLC39A12 TC2N PROM1 CRTAP BTBD19 KCNQ4 ZBED1 KLHL34 MACROD1 ACAT1 HPD GDPD2 DRC2 PALLD ITPR3 GALNT17 MYZAP PLTP C3orf52 OGN NPY DIPK1C COLQ SDC3 KRT33B NELL2 SPATA17 RDH12 SPRED2 SPATA4 DYNLRB2 PLPP3 IGFBP2 VSTM2L ECHDC2 DMRT3 CLDN23 PLXNA1 SCRG1 C10orf67 KCNMA1 PRAG1 ARHGAP6 SPATA6L CAPS SHISA9 NFATC2 KCNE1 SPTAN1 DRD4 TFEB GMNC GRSF1 RBM24 ANXA3 PLEKHH1 MYNN GXYLT2 FRMD5 TSPYL5 AK8 ARSL FAM149A ITPR1 ZDHHC14 CFAP58 FGF14 NRN1 LRRC7 KATNAL2 GSTT1 RAVER2 RCAN3 CCDC78 SLC28A3 FAM47C ARID5B TSTD1 SOX2 COL4A3 ACMSD POU2AF3 BEAN1 AJUBA CEP83 RIBC1 ITGB7 DNAH9 STOX1 SPEF1 POU2AF1 EN2 CEP126 PRDM13 ZNF165 FSTL1 COL24A1 SNX7 FSTL5 LATS2 KIF9 IFT46 CTNND2 LYPD1 ALDH3A1 LHCGR LTBP4 CFAP53 RIPK4 TLR8 WNT2B ADRB1 PRICKLE1 XKR4 SFRP5 SLIT2 PROCA1 CCDC110 LAMB4 SLC4A4 AGT TGFB2 NRG3 SLC16A1 CHST9 ACKR4 S100A11 MAL2 LMOD2 INPP5D ST6GALNAC2 CFAP20DC CFAP299 SLC26A4 PDLIM4 ITGB8 CCN1 LOXL1 MAGI1 ZDHHC15 PEBP4 IFT81 ZBBX PTPRR LRRC71 DDIT4L HBE1 NR4A2 CST3 ZNF214 DMD CKAP4 TMC5 IL23A ID3 FAM117A DOCK11 OTOS FRMD3 LINGO2 NPR3 DEAF1 CFAP157 TRIM24 FSD1L CFAP100 GAB2 PARP8 EEIG1 IRS1 RPS6KA5 FOXP1 PIERCE1 LRRC43 CANX PTGES3L UBE3D DRC12 WDR49 CCDC17 GNAS WSCD2 ID4 CNIH4 ARL4D DENND2A AR AK1 RARG ADRA1A SHC4 PATJ SALL1 CHST6 BAALC PKP2 EGLN3 EFHB WFDC10B ZMYND10 ACSBG1 PTTG2 ABCF2 AMELX SLC44A1 HPDL SPEF2 CAPSL ABCC3 ARMH1 MYH7B AHNAK2 TF NIBAN1 HK1 ANXA11 BCAS4 ANXA13 NKAPL GALNT16 SH3GLB2 ERICH5 RBM20 ENHO CMTM1 MUSK TMEM8B GLIS3 CREBL2 OCA2 XK AGR3 LHX9 SAXO1 TMEM139 THEM4 WFDC3 TNIK UGP2 PDE1A KRT80 ADAMTS8 FREM1 P3H2 TGM3 SLC22A17 NLRP2 SVEP1 UMODL1 SYNE1 TMEM266 DUSP15 PAIP2B TMEM144 DNAH2 MMAB ELAPOR1 DRC9 IDNK MITF ITIH4 DTNA SLC16A5 NCAM2 FILIP1 FNDC1 BMAL2 BTG4 SAMD4A KLHL29 KCNJ16 PLCD3 TGFBI SLC48A1 ANK1 MYLK3 ODAD2 TCF24 RNF175 LRRC2 KCNC1 PER2 DDAH1 DSC3 GAREM1 JAM2 FTCDNL1 ADRA2A GLB1L AGBL1 CD109 TTC6 KCNMB2 SLC28A1 PIPOX RFTN1 SMIM10 TCF7 ITM2B ARMC3 CFAP65 NCS1 NTSR1 CYTL1 RGS22 BAMBI KCNA6 PPP1R12B SIX4 KIF1B RHOBTB2 GAL3ST3 GNG2 MFAP4 MYCBPAP SEMA3D INPP4A PRSS23 ITGB4 TNS3 S100B EFEMP2 DUSP1 COL26A1 RASSF2 DNAH11 DPYSL2 RCBTB2 LGI1 HOXA7 RNASE4 VIM RNF32 SLC34A2 ATXN1 DENND2B GRAMD2B KRT7 UBE2H ADAMTS12 VPS53 BCL2 EVA1A STXBP1 NECAB2 MN1 MORN1 DIRAS3 MBOAT1 MT1M EFCAB6 PHETA1 SLC22A11 TTC29 TMPRSS5 DRC1 SATB1 CRYAB PRIMA1 SRRM4 GSAP MFAP5 DPYSL3 CACNB4 FABP6 TJP2 TBC1D1 KLF8 DNALI1 CFAP44 TRIM36 MYBPC1 IL1RAP TTC23 EPCIP NDST3 TMEM245 PIGO SPMIP6 CHCHD6 ZFP92 B3GAT2 MYO5C C11orf87 CCDC30 MYH10 SYTL4 GHSR TMEM232 DOC2A SPATS1 TM4SF1 ANTXR1 DPCD PLPP1 HECW2 SCUBE2 PTPN14 PPP1R14C MAK KCNMB1 PLEKHA4 IL6 MLIP GAS7 TMEM107 BBOF1 KLHDC8A TMEM259 A2ML1 C14orf39 DPP6 DRC3 GRAMD2A B3GALT2 FRMPD4 FGD3 ADAMTS16 SCGB2A1 FHOD3 FBN2 JPH2 ATXN3 PPARGC1A LRRC8B ACCS LRRC63 CMTM4 ROPN1B CWH43 STOML3 PDGFRA TET1 CIMIP1 RASSF9 TUNAR KCNJ2 NR4A3 TRPC5OS CCND2 XIRP1 FBLN5 PNMA8B MYOCD DNAI1 SAXO2 NAALADL1 GABRG1 TOGARAM2 KIRREL3 ROPN1 PCSK1N COA3 URB1 PPFIA2 ZNF837 MRAP NGEF SPMIP2 CFAP43 PROK2 CCN2 KCNG3 SSX2IP SLC7A11 CXCL14 NEBL ALDH1L2 LRTOMT ACKR3 CABP1 VCAN CCDC40 KCTD16 DEUP1 CDK15 ATP2B1 NDNF CABCOCO1 AQP1 C7orf57 CFAP107 KIAA2012 CYGB CCDC81 PLA2G2A GDPD5 PLEKHO1 FAM107A COL5A3 CHEK2 PDE1C SPRR2B FAM81B PTCHD1 CRIP1 CLSTN2 DTX4 SLFN12 FLACC1 CCL19 ACE2 NTF3 LRRN3 TMEM231 FZD3 ACADL C5orf58 C5AR1 AJAP1 LIMK2 FBLN7 CARD18 SLC16A9 SLC27A1 CLXN MRE11 POU2AF2 PTPRJ C11orf16 S100A10 SCN1A PAQR6 ENTPD2 COL8A2 PHYHIP HOPX TPPP IFT22 UBXN10 GJA1 TEX15 ANKS1B KRT18 NSUN7 PI15 SETD7 DNAI3 RAB20 HSPA2 ABLIM1 CTSF CCNA1 CD47 KALRN SFRP4 GMDS C20orf173 RSPH14 DGKK NTRK3 RASAL1 SPTBN1 C1orf53 RS1 PLEKHB1 PAMR1 ZCCHC18 XPR1 CLCF1 SPAG1 CYS1 NTRK2 GPR39 ECM2 FGFBP1 CDNF CFAP52 SPA17 DYDC2 CPNE6 SPAG6 IGSF10 KCNN4 MYO5B PTPN3 RPL31 SLC22A4 NR3C2 SLAIN1 TRPM3 SGCD TLN2 ANKFN1 ERICH6 CA3 ODAD4 SH3D19 DTHD1 SBSPON CIMIP2C MAOB ADAMTS3 CCDC146 CYP4F3 ASTN2 SHH SP8 HDAC7 NOL3 ANGPT1 SHROOM3 NKAIN3 CACNB3 GLT8D2 SRCIN1 CLIC6 DENND1B ANKRD29 KLF4 ITM2C MAEL CNPY1 PLEKHA7 MUC20 VWA3B FHAD1 CP RETREG1 RGS9 ANGPTL7 TRIM29 DRC11 ZMYND15 KIF6 C1QTNF4 SLC26A1 NRG4 CFAP126 LRRC3B CFAP70 GFPT2 BEND6 FAT3 SFRP2 C1GALT1C1L ENKUR ANKH VWA5B1 KLF9 FZD5 DMTN NME7 HIVEP2 DZIP3 TMEM108 POLR3B RAMP1 GALT CLEC5A SVOPL SNORC NEDD4L CNTN1 KCNN3 SGPP2 CARNS1 MPL AFF3 DIAPH3 SPMIP5 HKDC1 AHNAK MAP4 MYB CNMD CLDN1 ALKAL2 MMP28 CSMD3 SH2D4A CXCL12 KCNB1 CRISPLD1 SPATS2L DACH2 LRRC10B C21orf58 DNAJC22 CCNO AGBL2 ALPK2 ANKRD6 CDHR3 ABI3BP ANKRD28 CSRNP3 HRCT1 SMKR1 C11orf97 ADCY2 CFAP184 IFT57 CD24 FHL1 SPTBN2 PZP ANKUB1 VMO1 SLC47A2 POU5F1B FGF2 SLC12A8 LTF SOBP CPNE4 MAP6 LRRC46 FAM124A CIMIP6 SGMS2 EFNB3 CMYA5 SLC25A45 INHBA ANXA1 MGAT5 EPHB6 NIM1K DCK SPX TTC21A FBXO15 TTC5 MT1F FAM181B MAP3K20 RIPOR3 PRICKLE2 TAT LOXL4 C6orf141 RHPN2 EPB41L4A DIPK1A RYR1 HBEGF MTAP TGM5 SOX6 BST1 CAPG RIBC2 SRY NDRG2 PRUNE2 FNDC7 PRDX6 S1PR3 GABRB2 SNTB1 DNAI2 PLEC CFTR MMP2 DMRT1 CAPS2 PLAAT5 EXD3 ART3 SYNPO2 PBX1 EPHA5 TPD52 TPM2 CA5B ACTC1 DRC7 MAP2K6 NMB PLCXD3 CPXM2 AGFG2 NOG FBXL14 CD99 IRAK1 EIF4E3 SMOC1 DNAH10 ADD2 DNAH6 ROPN1L MKX HSD17B12 PALMD TSNAXIP1 CFAP251 KIAA1217 SOWAHA SCN4B ARSD MYADM PAPLN FABP7 LIMCH1 BMP4 SLC9C2 LGALSL TMEM132E PLEKHA2 ERICH3 DPP10 KCNE5 ZNF462 ITGB5 DNPH1 NRAP PABIR3 ADGB HPR CHI3L1 GP2 FARP1 HCFC1R1 SMOC2 ADGRF1 COL16A1 STX17 ZNF385D SLC6A16 ADAMTSL3 LRP1 ARAP3 MFHAS1 WIPF3 PCGF5 LYLDT1 NUPR1 DNAAF1 HDAC5 WDR38 RSPO2 SYNPO ZNF706 FGB MYOM1 EYA4 B3GLCT GPR162 IGFBP5 DOCK5 NHSL3 NHSL1 BAIAP3 CDC20B SPACA9 GOSR2 PRR29 DNAI7 BNC2 INF2 ITSN1 TCP10L LMO3 ARHGAP22 C1orf87 KLK4 LRRC23 BHLHE40 LMX1A LGI4 VRK3 SLC38A1 NSG2 DCT HPCAL4 SHANK2 TMEM38A MPDZ SPAG8 ARX TLE5 PDLIM2 GPR137 SORBS1 SLC16A11 TTLL9 PURG IGF1 PPM1J JAZF1 CALY RAMP3 PRR18 KY TRDN LRATD2 BEST4 METRN KCNN2 IGF2BP3 APLN PDGFD SANBR CDC42EP1 GATA6 RORC SYT16 DLEC1 CTNNA2 FBXO32 RGS7 GALNT15 OMD SAXO4 MAPK15 RFTN2 CLTRN IRF6 PPP1R13L ENAH TENM3 SSPN TCF7L2 PDGFRL HP EFCAB12 CFAP73 GALNT3 C14orf180 HTRA1 CECR2 LCN12 MAN1A1 KCNK13 NEK5 NXNL2 FEZF2 IFNE BANK1 TIMP3 NWD2 TNFRSF11B DNAI4 PXDC1 MXRA7 NT5DC3 TMEM229B CCDC163 SNX21 IKZF2 SMN1 SEMA3A SLC7A2 GPR27 SEL1L2 MORN3 ZNF827 FRMD6 CAMK2G OSGIN2 PDZD9 MGARP COTL1 NAV3 RAB17 SRGAP1 ANKRD1 FBXL7 SOD3 LRRC34 TMEM130 MYOF GPD1L ENDOD1 FUT9 TSHZ2 CTXN1 NNAT MLF1 SPHK1 NLGN4X PGAM2 CYB561A3 ADAMTS15 SLC25A21 EHD2 GPRC5A CACNB2 CSRP2 RPE65 TAGLN ALDH3B1 JCHAIN NTS RASSF6 SAMD5 PABPC5 VLDLR PPP1R1A PLP1 CASQ2 GRIA1 HOXC13 TMEM221 RGS13 PCDHB5 GASK1B VAT1 CDS1 ZNF395 CDKL1 WARS2 WFDC2 TSGA10 CFAP300 CA14 CACNA1E GBA3 PDLIM3 SOX30 COPZ2 VANGL1 OGFRL1 MEGF10 LRRC8E FLNB MIPOL1 HSPB7 HAGHL WT1 EDDM3A GRAMD1C ERBB3 OSBPL11 AQP4 EPB41L1 SLC25A53 MTURN GNG4 CCDC60 DNAH1 MPP7 SIX1 PLOD2 TRPA1 DCDC2 LRP2BP PCP4 LEKR1 GRIN2A TMEM190 VEPH1 GALNT10 KIFC3 MYOZ2 SV2C BHLHE41 OCEL1 LMCD1 CSNK2A2 ENDOG EVA1C CFAP221 PDLIM7 HR KCNJ13 CMTM5 IL11RA KICS2 DYDC1 TPM1 COL9A2 PCDH7 TUBA4B SCGB1D2 KLF5 RSPH1 PI16 NUB1 GBP5 PYGM KRT23 CFAP276 CNTD1 TEKT1 IQCH PUM3 PCDH9 SH3BP4 ASAP3 B3GALT5 CCDC8 NTN5 DHRS3 LAMA1 NEXN AOPEP MAF PPP1R36 GATM PRPH TTC16 ATP1B1 BDKRB2 ERLN NRG1 SLFN13 CHRM1 NDRG1 HSPB2 BDKRB1 FAM184A GSTT2 RNF19A AK7 LPAR6 FAM81A PERP ODAD1 WDR86 ECRG4 CLUL1 HEATR5A STAMBPL1 TNMD HOATZ PCSK5 DPYD ERBB4 CITED2 FGF1 COLEC12 MSRA CRLF1 GPR173 DST SUN5 LRIG3 APLNR TMEM187 ARHGEF37 LRRC28 POFUT2 TRMT10A EEF2KMT TMEM163 NUCB2 THNSL2 TSPAN6 GPD1 UNC93B1 ZDHHC2 CYP4B1 MAP3K5 LDLRAD3 EMP1 TREM1 WFDC1 ANG IL13RA2 SULF1 ID1 CST6 CARMIL1 CLNK CLN8 SDC2 MORN5 CCAR2 TRIM10 PPP1R3D PELI2 GALNT18 PAWR EPS8L2 ACTN1 SATB2 LCAT NACC2 SYNM CFAP263 S100A1 SLIT3 WWC1 RTN1 DMAC2L SH3GL2 RGMA DNAH5 SLC12A4 FAM216B HSPA12A SLC25A18 MAP7 CENPV SMCO4 PPP2R2B RNF157 TMEM47 WLS C9orf50 IP6K3 SLC8A1 DNAAF8 ADAMTS9 GYG2 CATSPERD SLPI HS6ST3 DLC1 WRAP53 ZSCAN1 GYPA PRCD TCEA3 ATP4B PDK3 PHYHD1 VPS18 LAPTM4B DNAH12 HS3ST1 TMEM65 BMP6 YPEL4 SGF29 SNCA SNX31 DAW1 GATD1 SHC3

Column: 40478_2021_1135_MOESM10_ESM.xlsx-Table_S2G_signature_overlaping-Unnamed_1
Caption: number of the RELAFUS1 binding sites throughout the entire genome (Fig. 2a; Additional file **10**)  Additional file10
Genes (6): DGCR6 DYNLT4 BHLHE40 DNAAF3 UACA SMYD2

Column: 40478_2021_1135_MOESM10_ESM.xlsx-Table_S2G_signature_overlaping-Unnamed_2
Caption: number of the RELAFUS1 binding sites throughout the entire genome (Fig. 2a; Additional file **10**)  Additional file10
Genes (10): ILF2 RRM2 APOLD1 CDK1 NCAPH KNL1 RASSF1 LBR HMGB1 ESX1

Column: 40478_2021_1135_MOESM10_ESM.xlsx-Table_S2G_signature_overlaping-Unnamed_4
Caption: number of the RELAFUS1 binding sites throughout the entire genome (Fig. 2a; Additional file **10**)  Additional file10
Genes (8): UNC5B MAFG DDIT3 GADD45A MTHFD2 PGF DDIT4 MKNK2

Column: 40478_2021_1135_MOESM10_ESM.xlsx-Table_S2G_signature_overlaping-Unnamed_6
Caption: number of the RELAFUS1 binding sites throughout the entire genome (Fig. 2a; Additional file **10**)  Additional file10
Genes (5): HES6 B4GALNT1 GSE1 ZNF608 PTPRS

Column: 40478_2021_1135_MOESM10_ESM.xlsx-Table_S2G_signature_overlaping-Unnamed_7
Caption: number of the RELAFUS1 binding sites throughout the entire genome (Fig. 2a; Additional file **10**)  Additional file10
Genes (7): P2RX5 MAPKAPK3 HES6 WNT7B IGF2 PYCR1 ELL3

Column: 40478_2021_1135_MOESM10_ESM.xlsx-Table_S2G_signature_overlaping-Unnamed_8
Caption: number of the RELAFUS1 binding sites throughout the entire genome (Fig. 2a; Additional file **10**)  Additional file10
Genes (29): CYP11A1 VASN SRPK3 WNT11 COL6A1 SYNPO ADAP1 MAP4K2 EFNA1 CYP2W1 TCIRG1 ARHGEF17 TWIST1 TNFRSF18 MXRA8 SERPING1 HLA-DOA PTP4A3 FKBP2 DALRD3 WDR74 ACHE L1CAM MAMDC4 PLSCR3 TRIP6 KIF7 COL5A1 ASIC1

Column: 40478_2021_1135_MOESM10_ESM.xlsx-Table_S2G_signature_overlaping-Unnamed_9
Caption: number of the RELAFUS1 binding sites throughout the entire genome (Fig. 2a; Additional file **10**)  Additional file10
Genes (6): CBX2 HES6 NCAPH RRM2 CDK1 B4GALNT1
